Source: Rummagene, which extracts columns of genes from supplementary tables. Genes are given as human symbols even where the study used another organism, and not in the table's order.

Genes (94): ABL1, AKT1, AKT2, APC, BAX, BCAR1, BCL2, BCL2L1, BCL2L11, BID, BRAF, CASP8, CASP9, CCND1, CCND2, CCND3, CCNE1, CDC42, CDH1, CDK2, CDK4, CDKN1A, CDKN1B, CDKN2A, CDKN2B, COL1A1, CRK, CTNNB1, CYCS, DVL1, E2F1, EGFR, ELK1, ERBB2, FADD, FAS, FASLG, FGF2, FN1, FOS, FYN, FZD1, GAPDH, GRB2, GSK3B, GUSB, HGF, HPRT1, HRAS, IGF1, IGF1R, ITGA2B, ITGAV, ITGB1, ITGB3, JUN, KDR, KIT, KRAS, LEF1, MAP2K1, MAP3K5, MAPK1, MAPK14, MAPK3, MAPK8, MAX, MDM2, MYC, NFKB1, NFKB2, NFKBIA, NRAS, PIK3CA, PIK3R1, PTEN, PTK2, PTK2B, RAC1, RAF1, RB1, RELA, RHOA, SHC1, SMAD4, SOS1, SPP1, SRC, TCF3, TGFB1, TGFBR1, TGFBR2, TP53, VEGFA
Column: pone.0070714.s002.xls-Tabelle1-Assay
Caption: length, as all assays of this platform used amplicons smaller than 200 base pairs (**Table S1**)  Amplicon sizes of the “Human molecular mechanisms of cancer” assay. (XLS)  Click here for additional data file

Paper: PMC3729557
